Paper: PMC11539705
Source: Rummagene, which extracts columns of genes from supplementary tables. Genes are given as human symbols even where the study used another organism, and not in the table's order.

Column: 13046_2024_3219_MOESM1_ESM.xlsx-DEGs_on_Day_8_vs_Baseline-Protein
Genes (680): A2M, ABCB1, ABL1, ADA, ADORA2A, AICDA, AIRE, AKT3, ALCAM, AMBP, ANP32B, ANXA1, APOE, APP, ARG1, ARG2, ATF1, ATF2, ATG10, ATG12, ATG16L1, ATG5, ATG7, ATM, AXL, B2M, BATF, BATF3, BAX, BCL10, BCL2, BCL2L1, BCL6, BID, BIRC5, BLK, BLNK, BMI1, BST1, BST2, BTK, BTLA, C1QA, C1QB, C1QBP, C1R, C1S, C2, C3, C3AR1, C4B, C4BPA, C5, C6, C7, C8A, C8B, C8G, C9, CAMP, CARD11, CARD9, CASP1, CASP10, CASP3, CASP8, CCL1, CCL11, CCL13, CCL14, CCL15, CCL16, CCL17, CCL18, CCL19, CCL2, CCL20, CCL21, CCL22, CCL23, CCL24, CCL25, CCL26, CCL27, CCL28, CCL3, CCL4, CCL5, CCL7, CCL8, CCND3, CCR1, CCR2, CCR3, CCR4, CCR5, CCR6, CCR7, CCR9, CCRL2, CD14, CD160, CD163, CD164, CD180, CD19, CD1A, CD1B, CD1C, CD1D, CD1E, CD2, CD200, CD207, CD209, CD22, CD24, CD244, CD247, CD27, CD274, CD276, CD28, CD33, CD34, CD36, CD37, CD38, CD3D, CD3E, CD3G, CD4, CD40, CD40LG, CD44, CD46, CD47, CD48, CD5, CD53, CD55, CD58, CD59, CD6, CD63, CD68, CD69, CD7, CD70, CD74, CD79A, CD79B, CD80, CD81, CD83, CD84, CD86, CD8A, CD8B, CD9, CD96, CD99, CDH1, CDH5, CDK1, CDKN1A, CEACAM1, CEACAM6, CEACAM8, CEBPB, CFB, CFD, CFI, CFP, CGAS, CHIT1, CHUK, CKLF, CLEC4A, CLEC4C, CLEC5A, CLEC6A, CLEC7A, CLU, CMA1, CMKLR1, COL3A1, COLEC12, CR1, CR2, CREB1, CREB5, CREBBP, CRP, CSF1, CSF1R, CSF2, CSF2RB, CSF3, CSF3R, CT45A1, CTAG1B, CTAGE1, CTCFL, CTLA4, CTSG, CTSH, CTSL, CTSS, CTSW, CX3CL1, CX3CR1, CXCL1, CXCL10, CXCL11, GNLY, GPI, GTF3C1, GZMA, GZMB, GZMH, GZMK, GZMM, HAMP, HAVCR2, HCK, HIF1A, HMGB1, HRAS, HSD11B1, ICAM1, ICAM2, ICAM3, ICAM4, ICAM5, ICOS, ICOSLG, IDO1, IFI16, IFI27, IFI35, IFIH1, IFIT1, IFIT2, IFITM1, IFITM2, IFNA1, IFNA17, IFNA2, IFNA7, IFNA8, IFNAR1, IFNAR2, IFNB1, IFNG, IFNGR1, IFNL1, IFNL2, IGF1R, IGF2R, IGLL1, IKBKB, IKBKE, IKBKG, IL10, IL10RA, IL11, IL11RA, IL12A, IL12B, IL12RB1, IL12RB2, IL13, IL13RA1, IL13RA2, IL15, IL15RA, IL16, IL17A, IL17B, IL17F, IL17RA, IL17RB, IL18, IL18R1, IL18RAP, IL19, IL1A, IL1B, IL1R1, IL1R2, IL1RAP, IL1RAPL2, IL1RN, IL2, IL21, IL21R, IL22, IL22RA1, IL22RA2, IL23A, IL23R, IL24, IL25, IL26, IL27, IL2RA, IL2RB, IL2RG, IL3, IL32, IL33R, IL34, IL36R, IL3RA, IL4, IL4R, IL5, IL5RA, IL6, IL6R, IL6ST, IL7, IL7R, IL9, ILF3, INPP5D, IRAK1, IRAK2, IRAK4, IRF1, IRF2, IRF3, IRF4, IRF5, IRF7, IRF8, IRF9, IRGM, ISG15, ISG20, ITCH, ITGA1, ITGA2, ITGA2B, ITGA4, ITGA5, ITGA6, ITGAE, ITGAL, ITGAM, ITGAX, ITGB1, ITGB2, ITGB3, ITGB4, ITK, JAK1, JAK2, JAK3, JAM3, KIR3DL1, KIR3DL2, KIR3DL3, KIT, KLRB1, KLRC1, KLRC2, KLRC3, KLRD1, KLRF1, KLRG1, KLRK1, LAG3, LAIR1, LAIR2, LAMP1, LAMP2, LAMP3, LBP, LCK, LCN2, LCP1, LGALS3, LIF, LILRA1, LILRA4, LILRA5, LILRB1, LILRB2, LILRB3, LOXL2, LRP1, LRRN3, LTA, LTB, LTBR, LTF, LTK, LY86, LY9, LY96, LYN, MAF, MAGEA1, MAGEA12, MAGEA3, MAGEA4, MAGEB2, MAGEC1, MAGEC2, MAP2K1, MAP2K2, MAP2K4, MAP3K1, MAP3K5, MAP3K7, MAP4K2, MAPK1, MAPK11, MAPK14, MAPK3, MAPK8, MAPKAPK2, MARCO, MASP1, MASP2, MAVS, MBL2, MCAM, MEF2C, MEFV, MERTK, MFGE8, MICA, MICB, MIF, MKI67, MME, MNX1, MPPED1, MR1, MRC1, MS4A1, MS4A2, MSR1, MST1R, MUC1, MX1, MYD88, NCAM1, NCF4, NCR1, NEFL, NFATC1, NFATC2, NFATC3, NFATC4, NFIL3, NFKB1, NFKB2, NFKBIA, NKG7, NLRC5, NLRP3, NOD1, NOD2, NOTCH1, NOTCH2, NRP1, NT5E, NUP107, OAS1, OAS2, OAS3, OASL, OAZ1, OSM, PASD1, PAX5, PBK, PDCD1, PDCD1LG2, PDGFC, PDGFRB, PECAM1, PIK3CD, PIK3CG, PIN1, PLA2G1B, PLA2G6, PLAU, PLAUR, PMCH, PNMA1, POU2AF1, POU2F2, PPARG, PPBP, PRAME, PRF1, PRG2, PRKCD, PRKCE, PRM1, PSEN1, PSEN2, PSMB10, PSMB7, PSMB8, PSMB9, PSMD7, PTEN, PTGDR2, PTGER4, PTGS2, PTPRC, PVR, PYCARD, RAG1, REL, RELA, RELB, REPS1, RIPK2, ROPN1, ROR2, RORA, RORC, RPS6, RRAD, RUNX1, RUNX3, S100A12, S100A7, S100A8, S100B, SAA1, SBNO2, SELE, SELL, SELPLG, SEMG1, SERPINB2, SERPINB9, SERPING1, SFRP1, SH2B2, SH2D1A, SH2D1B, SIGIRR, SIGLEC1, SIRPA, SLAMF1, SLAMF6, SLAMF7, SLC11A1, SMAD2, SMAD3, SMAD5, SMPD3, SOCS1, SPA17, SPACA3, SPANXB1, SPINK5, SPN, SPO11, SPP1, SSX1, SSX4, ST6GAL1, STAT1, STAT2, STAT3, STAT4, STAT5B, STAT6, STING1, SYCP1, SYK, SYT17, TAB1, TAGLN, TAL1, TANK, TAP1, TAP2, TAPBP, TARP, TBK1, TBX21, TCF7, TFE3, TFEB, TFRC, TGFB1, TGFB2, TGFB3, TGFBR1, TGFBR2, THBD, THBS1, THY1, TICAM1, TICAM2, TIGIT, TIRAP, TLR1, TLR10, TLR2, TLR3, TLR4, TLR5, TLR6, TLR7, TLR8, TLR9, TMEFF2, TNF, TNFAIP3, TNFAIP6, TNFRSF10B, TNFRSF10C, TNFRSF11A, TNFRSF11B, TNFRSF12A, TNFRSF13B, TNFRSF13C, TNFRSF14, TNFRSF17, TNFRSF18, TNFRSF1A, TNFRSF1B, TNFRSF25, TNFRSF4, TNFRSF8, TNFRSF9, TNFSF10, TNFSF11, TNFSF12, TNFSF13, TNFSF13B, TNFSF14, TNFSF15, TNFSF18, TNFSF4, TNFSF8, TOLLIP, TP53, TPSAB1, TPTE, TRAF1, TRAF2, TRAF3, TRAF6, TREM1, TREM2, TTK, TWIST2, TXK, TXNIP, TYK2, UBC, ULBP2, USP9Y, VCAM1, VEGFA, VEGFB, VEGFC, WNT10A, WNT11, WNT4, WNT5A, WNT5B, XCL2, XCR1, YTHDF2, ZAP70, ZNF205
